Paper: PMC11441264
Gene lists read by software from the paper's tables and supplementary files (Rummagene). Names were converted to human gene symbols, whatever the organism studied; row order is not kept.

Column: 13062_2024_521_MOESM1_ESM.docx-0-Gene
Genes (5): GAPDH, HMOX1, IL10, IL1B, NQO1
